Paper: PMC2872113
Source: Rummagene, which extracts columns of genes from supplementary tables. Genes are given as human symbols even where the study used another organism, and not in the table's order.

Column: v1.xml-Table_1-Gene
Genes (39): CYP4F8 ASF1B OR7A10 ADGRE2 TECR ZNF333 AKAP8 CASP14 RFX1 PGLYRP2 OR7C1 KLF2 BRD4 IL27RA PRKACA SAMD1 CC2D1A SYDE1 ADGRL1 GIPC1 HACL2 NDUFB7 DDX39A ADGRE3 PKN1 AP1M1 TPM4 RLN3 PTGER1 AKAP8L EPS15L1 TEKTL1 SLC1A6 CIB3 PODNL1 DNAJB1 HSH2D EPHX3 NOTCH3
